Paper: PMC12262985
Gene lists read by software from the paper's tables and supplementary files (Rummagene). Names were converted to human gene symbols, whatever the organism studied; row order is not kept.

Column: medi-104-e43254-s001.xls-Table_S10-Unnamed_3; medi-104-e43254-s001.xls-Table_S11-Unnamed_2
Genes (69): CX3CL1, HGF, ADA, ARTN, IL22RA1, SLAMF1, KITLG, CCL28, IL17A, FGF19, CXCL11, CCL23, NGF, IL4, IL2RB, CCL4, CCL2, CXCL6, TNF, CXCL10, IL10RA, CCL25, CD5, TNFSF10, IL20RA, TNFRSF9, TNFSF12, MMP10, IL2, IL10RB, TNFSF11, CCL13, CD274, TNFSF14, IL10, AXIN1, CCL19, CDCP1, LIFR, CD6, IL6, SULT1A1, NTF3, LTA, IL13, IFNG, CXCL5, CD244, TGFA, IL18, CXCL9, CCL7, CXCL1, CSF1, IL17C, NRTN, OSM, CCL20, TSLP, IL5, LIF, S100A12, SIRT2, DNER, CCL8, IL7, CD40, TNFRSF11B, CST5
